Paper: PMC6441844
Source: Rummagene, which extracts columns of genes from supplementary tables. Genes are given as human symbols even where the study used another organism, and not in the table's order.

Column: mmc1.xlsx-Table_S2-Table_S2_Genes_over-expressed_FC_2_p_0_01_by_Wilcoxon_matched_paires_test_in_LO-supplemented_cultures_compared_to_mock_treated_cells; mmc1.xlsx-Table_S2-Unnamed_1
Caption: Supplementary Tables
Genes (12): TCTN2, EGFR, PMS2, SSBP2, BOC, THAP5, TTLL7, NFIB, STPG1, SLC22A5, DTX3, RFC5
